Gene lists read by software from the paper's tables and supplementary files (Rummagene). Names were converted to human gene symbols, whatever the organism studied; row order is not kept.

Genes (10): SERPINE1 RPL13A VEGFA TAC1 PIM1 F2RL1 GAPDH CDKN1A MCL1 FOS
Column: ijms-26-03012.nxml-Table_1-Target

Paper: PMC11988295
